Paper: PMC10122606
Gene lists read by software from the paper's tables and supplementary files (Rummagene). Names were converted to human gene symbols, whatever the organism studied; row order is not kept.

Column: vbad037.nxml--gene_Name
Caption: AGR3, CA12, CCDC170 (labeled C6orf97 in Tables 3 and 4), CDK12 (labeled CRKRS in **Table 5**)  Survival analysis (multivariate and univariate) of the list of selected genes associated with the status of the IHC marker HER2: 14 genes includedLog-rank P-valuePNMTCWC25C17orf37SIRT3MED1ERBB2KMOPSMD3GRB7CRKRSPGAP3KLC4STARD3CNKSR1
Genes (16): AGR3, CA12, CCDC170, DNALI1, ESR1, GATA3, GFRA1, NANOS1, NAT1, NME3, SLC15A2, SLC39A6, SOX11, SUSD3, TBC1D9, ZNF552

Column: vbad037.nxml--Gene_name
Genes (14): CDK12, CNKSR1, CWC25, ERBB2, GRB7, KLC4, KMO, MED1, MIEN1, PGAP3, PNMT, PSMD3, SIRT3, STARD3
